Paper: PMC3583043
Source: Rummagene, which extracts columns of genes from supplementary tables. Genes are given as human symbols even where the study used another organism, and not in the table's order.

Column: supp_140.5.1079_DEV085720.pdf-2-Gene
Caption: Supplementary Material
Genes (10): VDR, ESRRG, RORC, PPARG, JUN, ESR1, RARB, RARG, ESRRB, RORA
